Paper: PMC8095388 (part 1 of 2)
Source: Rummagene, which extracts columns of genes from supplementary tables. Genes are given as human symbols even where the study used another organism, and not in the table's order.

Column: jjaa236_suppl_supplementary_data_s9.xlsx-EnrichR-CD8_T_cells_p_4_560e-49
Caption: based on their overall transcription profiles and confirmed by further annotation by Enrichr CellType [**Supplementary data 9, available as Supplementary data at ECCO-JCC online**]  Click here for additional data file
Genes (491): AATF ABCF1 ABLIM1 ACAP1 ADSS2 AKAP13 AKAP5 AKNA ALDH9A1 ALOX5AP ANKRD12 ANXA1 APBB1IP ARAP2 ARHGAP9 ARHGDIB ARHGEF1 ARID4B ARL4C ARL6IP5 ARPC2 ATF7IP ATP11B ATP1B3 ATP6V1G1 AUTS2 B2M BATF BAZ1A BBIP1 BCL11B BCLAF1 BDP1 BEST1 BHLHE40 BICDL1 BIRC3 BMS1 BORCS7 BRD1 BRD7 BRD9 BTG1 BTN3A1 BTN3A2 BTN3A3 C11orf58 C9orf78 CALM1 CAMK4 CAPZA1 CAPZB CBLB CCDC174 CCDC43 CCL5 CCNI CCR9 CD2 CD247 CD3D CD3E CD3G CD52 CD53 CD58 CD6 CD69 CD7 CD8A CD8B CD96 CDC42SE1 CDC42SE2 CDK11A CDKN1B CEBPZ CELF2 CEP57 CEP85L CHD1 CHD6 CHURC1 CLDND1 CLEC2B CLEC2D CLK1 CMIP CMSS1 CNOT2 CNOT6L CREM CSDE1 CST7 CTCF CXCR4 CXCR6 DAP3 DAZAP2 DCTN6 DDX18 DDX24 DDX3Y DENR DHX36 DIS3 DNAJC19 DNMT1 DUSP2 DYNLL2 EEF1A1 EIF2B4 EMB EMD EML4 ERCC5 ETS1 EVI2A EVI2B EXOSC8 FAM177A1 FAM53B FAS FNBP1 FOXP1 FTH1 FUS FXYD5 FYB1 FYN G3BP1 G3BP2 GABARAPL1 GATA3 GFPT2 GIMAP4 GIMAP5 GIMAP7 GLIPR1 GNG2 GNL3 GNLY GNPTAB GOLGA8A GOLGA8B GPATCH2 GPR171 GPR65 GSPT1 GTF2A2 GYG1 GYPC GZMA GZMB GZMK GZMM HAUS3 HCST HECTD1 HERPUD2 HIVEP2 HLA-A HLA-B HLA-C HLA-E HLA-F HLA-G HMGXB4 HNRNPA1 HNRNPA3 HNRNPR HNRNPUL1 HOPX HPRT1 HSPA8 ICOS ID2 IFI16 IFITM1 IFITM2 IK IKZF1 IL18R1 IL2RB IL2RG IL7R IRAG2 IRF2BP2 ISCA1 ITGA4 ITGAE ITGAL ITM2A JAK1 JAML JMY KANSL1 KAT6A KIAA1143 KLRB1 KLRD1 KMT2C KMT2E LAG3 LAYN LBR LDHB LDLRAD4 LEPROTL1 LHCGR LITAF LRRN3 MAF MAPRE2 MATR3 MBNL1 MCUB MECP2 MED28 MED29 METAP2 MGAT4A MOGS MRPL1 MRPL14 MSL3 MSN MTO1 MX1 N4BP1 NAA50 NAP1L1 NAP1L4 NASP NBEAL1 NCOR2 NDUFS5 NKAP NKG7 NKTR NOP58 NPM1 NR3C1 NR4A2 NSMCE3 NUCLEOLIN ODF2L OTULIN OXNAD1 P2RY10 PABPC1 PABPC3 PAK2 PARP8 PAXBP1 PBX4 PBXIP1 PDCD4 PDCL3 PDE3B PDE4A PDE4D PDHA1 PGAM1 PGK1 PHAX PHF20L1 PHF3 PHF5A PIK3R1 PLAAT4 PLEKHA2 PLRG1 PMEPA1 PPP1CB PPP2R5A PPP2R5C PPWD1 PRKCH PRKX PRP4K PRPF38B PRRC2C PSMB1 PSME1 PTGER4 PTMA PTPN22 PTPRC PYHIN1 QTMAN RAE1 RALBP1 RALGDS RANBP2 RANGAP1 RBBP7 RBL2 RBM28 RBM3 RBM5 RCAN3 REL RFC1 RGS1 RGS10 RGS2 RHBDF2 RIMS2 RNF113A RNF125 RNF19A RORA RPL10 RPL10A RPL12 RPL13 RPL13A RPL14 RPL15 RPL17 RPL18A RPL19 RPL22 RPL23A RPL26 RPL27 RPL27A RPL28 RPL30 RPL31 RPL32 RPL34 RPL35A RPL36 RPL37 RPL39 RPL39L RPL4 RPL41 RPL6 RPLP0 RPLP1 RPLP2 RPS10 RPS12 RPS13 RPS15 RPS15A RPS16 RPS18 RPS19 RPS2 RPS20 RPS21 RPS25 RPS26 RPS27 RPS27A RPS28 RPS29 RPS3 RPS3A RPS4X RPS6 RPS7 RPSA RRP1B RSL1D1 RSRC2 RUNX3 RWDD1 S100A4 SAFB2 SAMSN1 SARAF SATB1 SEC23B SENP6 SERBP1 SETD2 SF3B1 SF3B2 SFPQ SH2D1A SH2D2A SH3BGRL3 SIRAL2 SKAP1 SKP1 SLA SLA2 SLC39A8 SLFN11 SLFN12L SLFN5 SLTM SMAP2 SMARCA5 SMC4 SMCHD1 SNRPF SNRPN SNX6 SON SPATA13 SPN SPOCK2 SRGN SRP14 SRRM1 SRSF11 SRSF2 SRSF3 SRSF7 STAG2 STAM STAT4 STAT5A STAT5B STK10 STK17A STK17B SUMO2 SVIP SYAP1 SYF2 SYNE2 SYTL2 SYTL3 TAF7 TANK TBL1X TCF7 TDG TENT4B TERF2IP THRAP3 TIGIT TIPIN TLK1 TMEM71 TMSB4X TMSB4Y TNFAIP3 TNFRSF1B TNFRSF25 TNIP3 TNRC6C TPR TPT1 TRA2A TRAF1 TRAT1 TSEN54 TSPYL2 TTC1 TTC19 TTC39C UBAC2 UBASH3A UBE2A UBE4A UQCRB UQCRC2 URI1 USP36 USP47 VPS13C WBP11 WIPF1 XCL1 XCL2 XRN2 YBX1 YIPF5 YME1L1 YPEL5 YWHAQ ZC3H12D ZC3H13 ZC3HAV1 ZCCHC2 ZCCHC8 ZDBF2 ZEB2 ZFP36 ZFP36L2 ZNF148 ZNF331 ZNF90

Column: jjaa236_suppl_supplementary_data_s9.xlsx-EnrichR-CD19_B_cells_p_2_880e-22
Genes (165): ACP5 ADAM28 ANKRD13A ANP32B ARHGAP25 ARHGAP30 BANK1 BCL2A1 BPTF BTG1 CCR7 CD37 CD47 CD48 CD74 CD79A CD83 CDC40 CEP290 CHD4 CHPT1 CNTRL CXCR4 CXCR5 DCTPP1 DDX21 EBF1 EEF1A1 EEF1B2 EIF3E EMP3 FAM111B FAU FTSJ3 FYTTD1 GPR183 GRB2 GTPBP4 H3-3A HLA-DMA HLA-DMB HLA-DPA1 HLA-DPB1 HLA-DQA1 HLA-DQB1 HLA-DRA HLA-DRB1 HLA-DRB5 HNRNPDL ICOSLG ID3 IFI30 ILF3 ITSN2 KDM4B KIF20B KPNB1 LAPTM5 LTB LY9 LYN LYPLA1 MAP4K4 MBD4 MEF2C MIS18BP1 MKNK2 MS4A1 MTF2 MYC NACA2 NAP1L1 NBEAL1 NFKBID PA2G4 PARP14 PARP15 PCM1 PIKFYVE POU2F2 PRDM2 PRPF6 PTMA PWP1 PXK RAC2 RASGRP2 REL RILPL2 RPL10 RPL10A RPL11 RPL12 RPL13 RPL13A RPL14 RPL17 RPL18A RPL19 RPL22 RPL22L1 RPL23 RPL23A RPL26 RPL28 RPL29 RPL3 RPL30 RPL32 RPL34 RPL37 RPL37A RPL38 RPL39 RPL41 RPL5 RPL6 RPL7A RPL9 RPLP2 RPS10 RPS11 RPS12 RPS13 RPS14 RPS15 RPS15A RPS18 RPS2 RPS21 RPS23 RPS24 RPS25 RPS27 RPS27A RPS28 RPS29 RPS3A RPS4Y1 RPS6 RPS8 RPSA RUBCNL SBNO1 SCAF11 SESN3 SF1 SKAP2 SMC6 SMIM14 SNX29 SP100 SP110 SP140 SPIB STAP1 STAT6 SWAP70 SYNGR2 TCF4 TNFRSF13B TTC3 WASHC2C ZBTB11 ZFP36L1

Column: jjaa236_suppl_supplementary_data_s9.xlsx-EnrichR-Colon_p_7_462e-30
Genes (302): ABCC3 ACTG1 ACTN4 AGR2 AGR3 AHNAK AHR AKR1C3 ALDOB ANXA2 ANXA4 ANXA5 APOL6 ARHGAP5 ARL14 ASPH ASS1 ATP1A1 ATP5IF1 ATP5MC1 ATP5MC3 ATP5ME ATP5MK B3GNT5 BAIAP2L1 BAZ2B C19orf33 C6orf132 C6orf141 CALM2 CANX CAPN2 CAV1 CCL20 CD2AP CD55 CD59 CD63 CD9 CDC42BPA CDC42BPB CDC50A CDH1 CDH17 CDKN1A CEACAM1 CEACAM5 CES2 CFI CFLAR CGN CHMP1B CHMP2B CLCA1 CLDN3 CLDN4 CLDN7 CLTA CMAS COBL COL17A1 COX5B COX6A1 COX6C COX7A2 COX8A COXFA4L3 CTBP2 CTNNA1 CTNNB1 CTNND1 CXADR CYP3A5 CYSTM1 DEK DHX15 DMBT1 DNAJA1 DSC2 DSG2 DSP DST DSTN DUOX2 DYNC1I2 EFNB2 EIF3A ELF3 EMP1 ENO1 EPAS1 EPB41L2 EPCAM EPS8 ERBIN ERRFI1 ETS2 F3 FABP1 FAM3D FAT1 FBLIM1 FBP1 FCGBP FHL2 FLNB FRMD4B GADD45A GAPDH GBP1 GCNT3 GGCT GGT6 GMDS GOLGA4 GOLIM4 GPRC5A GPX2 GSTA1 GSTP1 HDGF HERC4 HMGA1 HSP90AB1 HSP90B1 HSPA1A HSPA1B HSPE1 HSPH1 IARS2 ICAM1 IDH1 IER3 IFI27 IFI27L2 IFITM3 IGFBP7 IL6R INPP1 ITGA2 ITGA6 ITGAV ITLN1 ITPRID2 JUP KIF16B KLF5 KLF6 KRT18 KRT19 KRT20 KRT8 KTN1 LAMA3 LAMB3 LAMC2 LCN2 LGALS3 LGALS4 LIMA1 LIPH LMNA LMO7 LPP LRP10 LRRFIP1 LUZP1 MACC1 MAFF MAP7 MAPK6 MCU MET MGST1 MGST2 MGST3 MISP MMP1 MT-ATP8 MT-CO1 MT-CO2 MT-CO3 MT1E MT1G MT2A MTSS2 MTUS1 MUC13 MUC17 MYH9 MYL12B MYO6 NET1 NME1 NOSTRIN NR1H4 OLFM4 P4HB PDGFA PDIA3 PDLIM1 PDLIM5 PERP PFKP PHGR1 PHLDA1 PHLDA2 PI3 PIGR PLA2G2A PLAU PLAUR PLIN2 PLS1 PNP PPP2CB PTP4A1 PXN RAB13 RAB1A RARRES1 RBBP6 RBFOX2 RBM25 RBM47 REG1A REG1B REG4 RFFL RHPN2 ROCK2 RRBP1 RTN4 S100A10 S100A11 S100A14 S100A16 S100A6 SBDS SDC4 SEMA3B SERPINB5 SF3B6 SFN SGMS2 SLC12A2 SLC35A3 SLIRP SMARCC1 SMIM22 SNRPD3 SNX9 SOD1 SOD2 SPARCL1 SPATS2L SPINK1 SPINK4 SPINT2 SREK1IP1 SRI SUCLG2 TAPBP TCEAL9 TCIM TES TFF3 TJP1 TM4SF1 TM9SF3 TMBIM1 TMC5 TMEM176B TMEM54 TMPRSS2 TMSB10 TNFRSF12A TOP1 TPD52 TPM1 TPM3 TPM4 TPRKB TSC22D1 TSPAN1 TSPAN8 TSPO TUBA1C TXN TXNRD1 UACA UBE2K UBXN4 UGCG UGT2B17 UQCRQ USP53 VCL VDAC1 WDR1 ZFAND5 ZFAND6

Column: jjaa236_suppl_supplementary_data_s9.xlsx-EnrichR-Plasma_cell_p_7_577e-20
Genes (201): AHNAK ALG5 ANKRD28 ARF4 ARID5B ARMCX3 ATOSA B2M B4GALT3 BASP1 BCAS2 BCL2L11 BLNK BTG2 CALR CANX CCDC50 CCNL1 CD38 CD59 CD63 CDC5L CDK5RAP3 CDKN1A CIRBP COBLL1 CREBRF CXXC5 CYBA CYRIA CYTIP DENND1B DERL3 DNAJB1 DNAJB9 DNAJC1 DNAJC3 DUSP5 DYNLL1 EDF1 EGR1 EHMT1 EIF1 EIF2AK3 EIF2AK4 EIF4A3 EIF4E EIF5 ELL2 ENAM ERLEC1 EZR FAABTP FAM107B FBXO32 FKBP11 FKBP2 FNDC3A FNDC3B FOS FTL GADD45A GLA GLRX GNAS GNG7 GNPTG GPBP1 GTF2B H1-10 H2AC6 H2BC11 H2BC12 H2BC5 H3-3B HERPUD1 HIPK2 HM13 HOOK1 HSP90AA1 HSP90B1 HSPA1A HSPA1B HSPA5 HSPB1 INSIG1 IQGAP2 ISG20 ITM2C JCHAIN JUN KDELR2 KDM5B LARP1B LGALS1 LGALSL LMAN1 LPIN1 LPXN MAN1A2 MANF MAP1LC3B MBNL2 MBTPS1 MCL1 MGAT2 MRPS31 MRPS6 MTIF3 MYDGF MYL6 MZB1 NDUFC2 NFKBIA NR4A1 NSD3 NUCB2 OAZ1 ODAPH OS9 OSBPL3 PAIP2 PAPOLA PDCL PDIA6 PHIP PIM2 PPIB PPP1R15A PRDM1 PRDX4 PRDX6 PSAP PSMD7 RAB30 RAPGEF1 RASA3 RGS1 RNF149 RPL8 RPLP0 RPLP1 RPN2 RPS14 RSRP1 RUBCN RYBP SAT1 SBDS SEC11C SEC61B SEC62 SEL1L SEL1L3 SELENOK SELENOM SELENOS SERP1 SLAMF7 SLC38A2 SPAG4 SPCS1 SPCS2 SPCS3 SQSTM1 SRGN SRPRA SRPRB SSR3 SSR4 ST6GAL1 STK4 SUB1 TIFA TMED5 TMEM156 TMEM230 TMEM59 TNFRSF17 TOP1 TPM4 TPT1 TRAM1 TRIB1 TRPV3 TSC22D3 TUBA4A TXNDC15 U2SURP UBALD2 UBB UBC UBE3A USP3 VIM WARS1 WDR74 XBP1 ZFAND2A ZFP36L2 ZNF165

Column: jjaa236_suppl_supplementary_data_s9.xlsx-EnrichR-Small_intestine_p2_890e-28
Genes (270): ABCB1 ACAA2 ACADVL ACE2 ACO2 ACSL5 ACTB ACTN4 ADIPOR2 ADIRF AFDN AGPAT2 AGR3 ALDOB ALPI AMN ANKLE2 ANPEP ANXA2 ANXA4 APLP2 APOA1 APOA4 APOB APOC3 APOL2 ARFGAP3 ARHGAP21 ARL14 ARL5B ATF3 ATOX1 ATP1A1 ATP1B1 ATP8B1 B3GNT5 BAIAP2L1 BAIAP2L2 BCL10 BLVRB BRI3 C11orf86 C19orf33 CALM2 CAMK2N1 CAPN2 CASP8 CAST CCDC152 CCDC186 CCDC68 CCL20 CCNL1 CD2AP CD82 CDC42BPA CDCP1 CDH1 CDH17 CDHR2 CDHR5 CEACAM1 CES2 CFDP1 CHCHD10 CLCA4 CLDN3 CLDN4 CLDN7 CMPK1 COA4 COX6B1 CREB3L3 CST3 CTNNB1 CTNND1 CTSD CYB5A CYP3A5 DGAT1 DHRS7 DICER1 DMBT1 DPEP1 DSC2 DSG2 DSP DST DUOX2 DUSP5 DYNC2I1 ECE1 EFNB2 EIF4A2 ELF3 ENPEP EPB41L2 EPCAM EPS8 EPS8L2 EPS8L3 FABP1 FABP2 FABP6 FBLIM1 FBP1 FCGRT FLNB FXYD3 GBP3 GCNT3 GDA GK GLRX GNG12 GOLGA4 GPA33 GPRC5A GSDMD GSTA1 GUCA2A HADHA HDGF HEPH HKDC1 HLA-A HSD17B11 IFI27 IFI27L2 IFI35 IL32 INPP1 ITGA2 ITGA6 ITM2B ITSN1 KCNK5 KIAA1217 KLF6 KRT20 KRT8 LAMA3 LAMB3 LAMC2 LCN2 LDLR LGALS2 LGALS3 LGALS4 LIMA1 LIPH LMO7 LPGAT1 LRRFIP1 MAF MARVELD3 MDK MEP1A MFSD2A MGAM MISP MMP1 MT-ATP6 MT-ATP8 MT-CO1 MT-CO2 MT-CO3 MT-CYB MT-ND1 MT-ND2 MT-ND3 MT-ND4 MT-ND4L MT-ND5 MT-ND6 MT1G MTTP MUC13 MUC17 MXD1 MYH14 MYL12B MYO15B MYO1A MYO6 MYRFL NABP1 NEDD4L NFE2L1 NIPBL NR1H4 NRIP1 OAT OPTN P4HB PCK1 PDZK1IP1 PGRMC1 PHGR1 PIGR PLAC8 PLEC PLIN2 PLIN3 PLS1 PMP22 PRAP1 PTP4A1 RAB11FIP1 RARRES1 RBM47 RBP2 REG1A REG1B RESF1 RHOB RHOC RIOK3 RNF213 ROMO1 RRBP1 S100A10 S100A11 S100A14 S100A6 SAR1B SELENOP SELENOS SEMA3B SERPINA1 SFN SI SLC20A1 SLC36A1 SLC5A1 SLC6A19 SMIM22 SMIM24 SMIM5 SPATS2L SPINK1 SPINT2 ST14 TBX3 TJP1 TM4SF20 TMBIM1 TMBIM6 TMC5 TMEM176B TMEM45B TMPRSS2 TNFRSF12A TNFRSF1A TPM1 TRIM15 TRIM31 TSPAN1 TSPAN8 TUBA1C TUBB2A UACA UGT2B17 VAMP8 VIL1 VMP1 ZFAND5 ZFP36 ZNF292 ZNHIT1

Column: jjaa236_suppl_supplementary_data_s9.xlsx-EnrichR-CD14_monocytes_p_2_517e-7
Genes (83): AIF1 ARL4C ARL8B ATF5 ATP5F1E B2M BCL2A1 BID CCDC88A CCL4 CD44 CD63 CD74 CD83 CFLAR CHMP4B CMTM6 COXFA4L3 CREG1 CST3 CSTB CTSB CTSC CTSH CTSS CXCL3 CXCL8 DNASE1L3 EPSTI1 EREG FCER1G FGL2 FTH1 FTL GNG5 GPR183 HIF1A HLA-DPA1 HLA-DPB1 HLA-DQA1 HLA-DQB1 HLA-DRA HLA-DRB1 HLA-DRB5 HNRNPM IDO1 IER3 IFI30 IL1B IL1RN LITAF LYZ MFSD1 N4BP2L1 NAMPT NFE2L2 NFKBIA NPC2 NRIP1 OLR1 PLAUR PLEK PRPF38A PSAP PTPN1 RALA RBBP6 RILPL2 RNPC3 RPS24 S100A4 SAT1 SOD2 SRGN THBS1 TIMP1 TMEM176A TMSB4X TNFRSF1B TXN TYROBP VIM WAS

Column: jjaa236_suppl_supplementary_data_s9.xlsx-EnrichR-Plasma_cell_p_1_926e-15
Genes (74): ANKRD28 APOBEC3C ARFGAP3 B2M CD38 CDKN1A DERL3 EHMT1 EIF1 ENAM ERP29 EZR FGL2 FKBP11 FKBP2 FNDC3B FTL GPCPD1 H3-3B HDLBP HERPUD1 HLA-C HSP90B1 IGLL1 IGLL5 ISCU JCHAIN JUN KAT6B LMNA LY9 MCL1 MGST3 MRPS6 MZB1 PELI1 PLPP5 PPIB PRDM1 PRDX4 RAB30 RPL15 RPL36AL RPLP1 RPN1 RPN2 RPS4X RRBP1 SAT1 SEC11C SEC61B SELENOK SERP1 SLAMF1 SLAMF7 SOCS3 SPATS2 SQSTM1 SRGN SRPRA SSR4 SUB1 TENT5C TGOLN2 THAP2 THEMIS2 TMEM126A TPT1 TRIM69 TYMP UBE2G1 VIM WARS1 XBP1

Column: jjaa236_suppl_supplementary_data_s9.xlsx-EnrichR-ESOPHAGUS_BULK_TISSUE_p_0_000005204
Genes (22): CNFN COXFA4L3 CRCT1 CSTA FABP6 HSPB1 JCHAIN KRTDAP LCE3D LMO7 PERP S100A2 S100A7 S100A8 S100A9 SBSN SERPINB2 SPRR1B SPRR2E SSR4 TMSB10 TPT1

Column: jjaa236_suppl_supplementary_data_s9.xlsx-EnrichR-N_A
Genes (7): APOC3 CMC2 MT-CO1 MT-CO3 MT-CYB SPATA22 TAOK1

Column: jjaa236_suppl_supplementary_data_s5.xlsx-DiffExp-Probe; jjaa236_suppl_supplementary_data_s4.xlsx-DiffExp-Probe
Caption: assessed between TN patients, controls, and ED patients using DESeq2 [Supplementary data 4 and **5, available as Supplementary data at ECCO-JCC online**]  Click here for additional data file
Genes (1949): A2M AAMP ABCA1 ABCB1 ABCC2 ABCC3 ABCC5 ABCC8 ABCF1 ABHD6 ABL1 ACAA2 ACADL ACADM ACE ACE2 ACIN1 ACKR1 ACKR2 ACLY ACOT13 ACOX1 ACOX3 ACOXL ACP3 ACP5 ACSL1 ACSL3 ACSL4 ACSL5 ACSL6 ACTG2 ACTL6A ACTR1B ACVR2A ADA ADAM10 ADAM12 ADAM17 ADAM30 ADAM33 ADAMTS5 ADAR ADCY3 ADCY7 ADGRE5 ADI1 ADIPOQ ADM ADORA1 ADORA2A ADORA2B ADORA3 ADRB3 AFF3 AGAP2 AGER AGO1 AGO2 AGT AHI1 AHR AHSA1 AICDA AIG1 AIM2 AIRE AKT1 AKT1S1 AKT2 AKT3 ALAS1 ALAS2 ALOX15 ALOX5 ALOX5AP ALPL AMIGO3 ANG ANGPT1 ANGPT2 ANGPTL1 ANGPTL4 ANK3 ANKRD22 ANKRD55 ANTXR2 ANXA1 ANXA2 ANXA3 ANXA5 ANXA6 AP1B1 AP1M1 AP1S1 AP2A1 AP2A2 AP2M1 APC APCS APEH APELA APOA1 APOA5 APOBEC3B APOBEC3G APOC3 APOE APP AQP1 AQP2 AQP4 AQP9 ARAF ARF1 ARF5 ARG1 ARHGAP30 ARHGEF1 ARID5B ARL3 ARPC2 ARRB2 ASPA ATF1 ATF2 ATF4 ATF6 ATG101 ATG16L1 ATG4B ATG5 ATG9A ATM ATP2A2 ATP2B4 ATP5F1B ATP6V0A1 ATP6V0C ATP6V1C2 ATP6V1H ATR B2M B3GNT2 BABAM1 BABAM2 BACH2 BAD BANK1 BARD1 BASP1 BATF BATF3 BAX BAZ2B BCL10 BCL2 BCL2A1 BCL2L1 BCL3 BCL6 BCLAF1 BCR BDNF BID BIN1 BIRC2 BIRC3 BIRC5 BIRC6 BIRC7 BLK BLNK BLTP3A BMP8A BMPER BORCS5 BRAF BRD8 BRF1 BRWD1 BSN BST2 BTC BTK BTLA BTNL2 BUB1 BUB1B C19orf33 C1QA C1QB C1QBP C1QTNF6 C1S C1orf53 C2 C3 C3AR1 C5 C5AR1 C6 C7 C8A C8B C8G C9 CALM3 CAMK1G CAMK2D CAMK2G CAMP CAPN1 CARD11 CARD14 CARD16 CARD8 CARD9 CARM1 CASP1 CASP10 CASP2 CASP3 CASP5 CASP8 CAV1 CAVIN1 CAVIN2 CBL CBLB CCDC116 CCDC60 CCDC88B CCL11 CCL13 CCL14 CCL15 CCL16 CCL17 CCL18 CCL19 CCL2 CCL20 CCL21 CCL22 CCL23 CCL24 CCL26 CCL27 CCL3 CCL4 CCL5 CCL7 CCL8 CCNA1 CCNA2 CCNB1 CCNB2 CCND1 CCND2 CCND3 CCNE1 CCNH CCNY CCR1 CCR2 CCR3 CCR4 CCR5 CCR6 CCR7 CCR8 CCRL2 CD14 CD151 CD160 CD163 CD164 CD177 CD19 CD1A CD1B CD1C CD1D CD2 CD209 CD22 CD226 CD24 CD244 CD247 CD27 CD274 CD276 CD28 CD33 CD34 CD36 CD38 CD3D CD3E CD3G CD4 CD40 CD40LG CD44 CD46 CD48 CD5 CD52 CD55 CD58 CD59 CD6 CD68 CD69 CD7 CD70 CD74 CD79A CD79B CD80 CD81 CD83 CD84 CD86 CD8A CD9 CD96 CDC20 CDC37 CDC42 CDC6 CDH11 CDH2 CDH5 CDHR5 CDK2 CDK4 CDK6 CDK8 CDK9 CDKAL1 CDKN1A CDKN1B CDKN1C CDKN2A CDKN2B CDKN2C CDKN2D CEACAM1 CEACAM3 CEACAM4 CEACAM6 CEACAM8 CEBPA CEBPB CEBPD CEBPG CELF1 CELF2 CENPO CEP250 CEP57 CFB CFD CFH CFLAR CFP CGA CGAS CHD4 CHD9 CHUK CIDEA CIDEB CIITA CIMAP1B CIRSR CISD1 CISH CLEC16A CLEC2D CLEC4A CLEC4C CLEC4D CLEC4E CLEC5A CLEC6A CLEC7A CLTC CLU CMKLR1 CMPK2 CNTFR COG6 COL1A1 COPS2 COPS5 CPA3 CPEB4 CPT1A CPT1B CPT2 CR2 CRCP CREB1 CREB3 CREB3L2 CREB3L4 CREBBP CREM CRK CRLF2 CRLS1 CRP CRTC3 CRYGD CSF1 CSF1R CSF2 CSF2RA CSF2RB CSF3 CSF3R CSK CSNK1D CSNK2B CST3 CSTF3 CTDP1 CTDSP1 CTLA4 CTNNB1 CTNND1 CTPS1 CTSA CTSC CTSD CTSG CTSH CTSL CTSO CTSW CTSZ CUL1 CX3CL1 CX3CR1 CXCL1 CXCL10 CXCL11 CXCL12 CXCL13 CXCL2 CXCL3 CXCL5 CXCL6 CXCL8 CXCL9 CXCR1 CXCR2 CXCR3 CXCR4 CXCR5 CXCR6 CYBA CYBB CYC1 CYLD CYP1B1 CYP27A1 CYP51A1 CYP7A1 DAB2IP DACT1 DAP DAXX DBP DCLRE1B DDAH1 DDIT3 DDIT4 DDX24 DDX41 DDX6 DEFA4 DENND1B DEXI DFFA DFFB DGAT1 DGKA DHCR7 DHX38 DHX9 DIABLO DIS3 DLD DLGAP5 DLK1 DLL1 DLL4 DNAH12 DNASE1L3 DNM3 DNMT1 DNMT3A DOCK2 DOK3 DPP4 DTX3L DUSP1 DUSP4 DVL2 DYNLL2 E2F1 E2F4 EBI3 ECH1 EDC4 EDEM3 EDNRA EED EEF1A1 EEF1G EFR3B EGF EGFR EGR1 EGR2 EHHADH EIF3B EIF3D EIF3H EIF3J EIF3K EIF4A2 EIF4EBP1 ELANE ELAVL1 ELF3 ELK1 ELK4 ELMO1 ELN ELP1 EMSY ENO1 ENPP1 ENTPD1 ENTR1 EOMES EP300 EPHA1 EPO EPOR EPS15L1 EPSTI1 ERAP1 ERAP2 ERBB2 ERBB3 ERCC3 ERO1A ERRFI1 ESR1 ESRRA ETFDH ETS1 ETS2 ETV7 EVI5 EXOC2 EXOSC2 EXOSC8 EXTL2 EZH2 EZR F11R F13A1 F2 F2R F3 F8 FABP1 FABP2 FABP3 FABP4 FABP5 FABP6 FABP7 FADD FADS1 FADS2 FADS3 FAM81A FAS FASLG FBP1 FBXL19 FBXO7 FBXW11 FCAR FCER1A FCER1G FCER2 FCGR1A FCGR2B FCGRT FCMR FCN1 FCRL1 FCRL2 FCRL3 FCRL4 FCRL5 FER FES FGD2 FGL2 FGR FIGNL1 FKBP5 FLI1 FLRT1 FLT1 FLT3 FLT3LG FLT4 FN1 FOS FOSL1 FOSL2 FOXC2 FOXG1 FOXN3 FOXO3 FOXP1 FOXP3 FPR1 FUBP1 FURIN FUT2 FYN G0S2 G3BP1 G6PC1 G6PD GAB2 GALC GART GATA3 GBP1 GBP2 GBP5 GCG GCGR GCK GCLC GCOM1 GFAP GFI1 GHDC GHR GK GLDC GLIS3 GLP1R GMPPB GMPR GNA12 GNAI2 GNLY GPD1 GPI GPR18 GPR183 GPR25 GPR35 GPR65 GPR84 GPX1 GPX4 GRAP2 GRB14 GRB2 GRHPR GRK2 GRK6 GRN GSDMA GSDMB GSDMD GSK3B GSTM4 GSTO1 GSTP1 GTF2F1 GTF2F2 GTF2H4 GUCY1B1 GUSB GZMA GZMB GZMH GZMK GZMM H2AC6 H2AC8 H2BC5 H3-4 H3C10 H3C8 H4C5 H4C8 HAVCR2 HBEGF HBP1 HCK HDAC1 HDAC3 HDC HDGFL3 HELZ2 HERC5 HERC6 HES1 HEXB HGS HHAT HHEX HIF1A HIRIP3 HLA-A HLA-C HLA-DMA HLA-DMB HLA-DOA HLA-DOB HLA-DPA1 HLA-DPB1 HLA-DQA1 HLA-DQA2 HLA-DQB2 HLA-DRA HLA-DRB1 HLA-DRB3 HLA-DRB4 HLA-E HLA-F HMGA1 HMGB1 HMGB2 HMGCS2 HMOX1 HNF1B HNF4A HNRNPF HOXA9 HPCA HPGD HPRT1 HRAS HS3ST6 HSD11B1 HSH2D HSP90AA1 HSP90AB1 HSP90B1 HSPA5 HSPA6 HSPA8 HSPB1 HTT ICA1 ICAM1 ICAM2 ICAM3 ICAM4 ICAM5 ICOS ID1 ID2 IDE IDH1 IDH2 IDO1 IFI16 IFI27 IFI30 IFI35 IFI44 IFI44L IFI6 IFIH1 IFIT1 IFIT2 IFIT3 IFITM1 IFNA1 IFNA14 IFNA16 IFNA2 IFNA21 IFNA4 IFNA5 IFNA8 IFNAR1 IFNAR2 IFNB1 IFNE IFNG IFNGR1 IFNGR2 IFNK IFNL1 IFNL2 IFNLR1 IFNW1 IFRD1 IFRD2 IGF2BP3 IGFALS IGFBP1 IGFBP3 IGFBP5 IKBKB IKBKE IKBKG IKZF1 IKZF2 IKZF3 IKZF4 IL10 IL10RA IL10RB IL11RA IL12A IL12B IL12RB1 IL12RB2 IL13 IL13RA1 IL15 IL15RA IL16 IL17A IL17B IL17C IL17D IL17F IL17RA IL17RC IL18 IL18BP IL18R1 IL18RAP IL19 IL1A IL1B IL1R1 IL1R2 IL1RAP IL1RN IL2 IL20 IL20RA IL20RB IL21 IL21R IL22 IL22RA2 IL23A IL23R IL24 IL26 IL27 IL27RA IL2RA IL2RB IL2RG IL3 IL31 IL31RA IL32 IL33 IL33R IL36B IL36G IL3RA IL4 IL4I1 IL4R IL5 IL5RA IL6 IL6R IL6ST IL7 IL7R IL9 IL9R ILF3 ILK IMMT IMPDH1 IMPDH2 INAVA INPP5B INPP5D INPP5E INPPL1 INS INSR IP6K1 IP6K2 IPMK IQCB1 IQGAP1 IRAK1 IRAK2 IRAK3 IRAK4 IRF1 IRF2 IRF2BP1 IRF3 IRF4 IRF5 IRF6 IRF7 IRF8 IRF9 IRGM IRS1 IRS2 ISG15 ISG20 ITGA11 ITGA2 ITGA2B ITGA4 ITGA5 ITGA6 ITGAE ITGAL ITGAM ITGAX ITGB1 ITGB2 ITGB7 ITGB8 ITIH4 ITK ITPKA ITPR3 JAG1 JAG2 JAK1 JAK2 JAK3 JAZF1 JMJD7-PLA2G4B JRKL JUN JUNB KAT2A KBTBD8 KCNJ2 KDM1A KEAP1 KIF21B KIF22 KIR2DL1 KIR2DL3 KIR2DL4 KIR2DL5B KIR2DS4 KIR3DL1 KIR3DL2 KIR3DL3 KIR3DS1 KIT KLC1 KLF10 KLF4 KLRB1 KLRD1 KLRF1 KLRK1 KMT2A KNG1 KPNA2 KRAS KRT1 KRT10 KRT2 KRT24 KRT5 KRT82 KRT9 KSR1 LAG3 LAMP1 LAMP2 LAMP3 LAMP5 LAMTOR3 LAT LBH LBP LCK LCN1 LCN2 LCP2 LEF1 LEPR LGALS3 LGALS3BP LGALS8 LIF LIFR LILRA3 LILRA5 LILRB1 LILRB3 LILRB4 LIME1 LITAF LIX1 LNPEP LOXL1 LOXL2 LPIN1 LPIN2 LPL LPXN LRG1 LRP1 LRR1 LRRC32 LRRC41 LSM1 LSM4 LSM5 LSM6 LSM7 LSP1 LST1 LTA LTB LTB4R LTB4R2 LTBP1 LTBR LTF LY6E LY9 LY96 LYN LYST LYZ MACIR MACROH2A2 MAD2L1 MAF MAFF MAG MAGED1 MAL MALT1 MAML2 MAML3 MAMSTR MAN2B1 MANBA MAP2K1 MAP2K2 MAP2K3 MAP2K4 MAP2K5 MAP2K6 MAP2K7 MAP3K1 MAP3K14 MAP3K2 MAP3K3 MAP3K4 MAP3K7 MAP3K8 MAP4 MAP4K1 MAP4K2 MAP4K4 MAPK1 MAPK10 MAPK11 MAPK12 MAPK13 MAPK14 MAPK15 MAPK3 MAPK4 MAPK6 MAPK7 MAPK8 MAPK8IP2 MAPK9 MAPKAPK2 MAPKAPK3 MARCO MAX MBD2 MBD3 MBL2 MBP MCL1 MCM2 MDM2 ME1 MECP2 MED1 MED12 MEF2A MEF2C MEFV MERTK METTL1 MIB2 MICB MIDN MIF MIP MKNK1 MLH3 MLLT3 MLX MLYCD MME MMEL1 MMP1 MMP10 MMP11 MMP12 MMP13 MMP16 MMP19 MMP2 MMP28 MMP3 MMP7 MMP8 MMP9 MOS MPDU1 MPL MPO MPV17 MPV17L2 MPZ MPZL1 MR1 MRPL40 MRPS7 MS4A1 MS4A2 MS4A4A MSH2 MSN MSRB2 MST1 MST1R MSTO1 MTA1 MTF1 MTMR14 MTMR3 MTOR MTR MTREX MUC1 MX1 MX2 MXD3 MXD4 MYC MYD88 MYRF MYZAP MZB1 NAA25 NADSYN1 NAIP NAMPT NARS1 NCAM1 NCBP1 NCF2 NCK2 NCOA3 NCOA5 NCOA6 NCOR2 NCR1 NCR3 NDFIP1 NDUFAF1 NELL2 NEO1 NEUROD1 NF1 NFATC1 NFATC2 NFATC3 NFATC4 NFE2L1 NFE2L2 NFIL3 NFKB1 NFKB2 NFKBIA NFKBIB NFKBIE NFKBIL1 NFKBIZ NIBAN3 NKG7 NKIRAS2 NKX2-1 NKX2-3 NLRP1 NLRP2 NLRP3 NMT1 NOD1 NOD2 NOS2 NOS3 NOTCH1 NOTCH2 NOTCH3 NPEPPS NPM1 NPRL2 NPRL3 NPTN NR1D2 NR1H3 NR1I3 NR2F1 NR3C1 NR4A2 NRAS NRBF2 NRDE2 NRF1 NRG3 NRP1 NSF NTF3 NUDT1 NUPR1 NUSAP1 NXPE1 NXPE4 OAS1 OAS2 OAS3 OASL OAZ1 OCIAD2 ODF1 ODF2 OLR1 OR5B21 ORAI1 ORC2 ORMDL3 OSM OSMR OTUD7B OTULIN P2RX4 P2RX7 P2RY10 PADI2 PADI4 PAK1 PANX1 PARD3 PARK7 PARP1 PARP10 PAX5 PBK PCGF2 PCK1 PCK2 PCLAF PCSK5 PCSK7 PDCD1 PDCD1LG2 PDCD2 PDCD5 PDE4A PDE4B PDGFA PDGFB PDGFRA PDGFRB PDLIM4 PDPK1 PDPN PDRG1 PDX1 PECAM1 PET100 PF4 PF4V1 PFKFB4 PGK1 PHACTR2 PHGDH PHRF1 PHTF1 PI3 PIAS1 PIAS2 PIGR PIK3C2B PIK3CA PIK3CD PIK3R1 PIK3R2 PIM1 PIP5K1B PITPNM2 PKM PLAAT4 PLAU PLAUR PLCB1 PLCB2 PLCG1 PLCG2 PLCH2 PLCL1 PLCL2 PLD2 PLD3 PLEK PLEKHB2 PLEKHG5 PLK3 PLP1 PLP2 PLSCR1 PLTP PMP22 PMPCA PNKD PNMT PNOC PNP POLI POLR1B POLR1C POLR2A POLR2M POLR3D POLR3H POMC POU2F1 POU2F2 POU3F1 PPA1 PPARA PPARD PPARG PPARGC1A PPARGC1B PPBP PPIA PPIG PPIL4 PPP2CA PPP2CB PPP2R3A PPP2R3B PPP2R5D PPRC1 PRDM1 PRDM2 PRDX2 PRDX5 PRDX6 PRF1 PRICKLE1 PRKAA1 PRKACA PRKAG2 PRKAR1A PRKAR1B PRKAR2B PRKCB PRKCD PRKCH PRKCQ PRKD1 PRKDC PRKN PRL PRLR PRM3 PRMT5 PRND PROCR PROS1 PROSER2 PRR15L PRSS2 PRSS53 PRTN3 PRXL2A PRXL2B PSIP1 PSMA3 PSMA6 PSMB10 PSMB8 PSMB9 PSMC5 PSME1 PSTPIP1 PTEN PTGDR2 PTGDS PTGER4 PTGS2 PTK2 PTK2B PTPN1 PTPN11 PTPN18 PTPN2 PTPN22 PTPN3 PTPN6 PTPRK PVR PXK PYCARD PYGL PYHIN1 RAB11FIP1 RAB31 RAB4A RAB5A RABEP2 RAC1 RAC2 RAD51B RAF1 RAG1 RAG2 RALB RALBP1 RAMP3 RANGAP1 RAP1A RAPGEF1 RASA3 RASGRP1 RASIP1 RASSF5 RAVER1 RB1 RBBP4 RBM14 RBM17 RBMS3 RBPJ RCAN1 REL RELA RELB REPS2 RERE RETN REV3L RFC2 RFC4 RGS1 RGS12 RGS14 RHOA RIGI RIPK1 RIPK2 RIPK3 RIT1 RMI2 RNASEH2A RNASEL RNASET2 RNF114 RNF126 RNF186 RNLS RO60 ROCK1 ROCK2 RORA RORC RPL19 RPL4 RPL5 RPS6KA2 RPS6KA4 RPS6KA5 RPS6KB1 RRAS2 RRM2 RRP1B RSAD2 RTEL1 RTKN2 RUNX1 RUNX1T1 RUNX3 RXRA RXRB RXRG S100A12 S100A9 S100B S1PR1 S1PR4 S1PR5 SALL2 SAMD9 SAMD9L SAMHD1 SANBR SAP30 SAR1B SBNO2 SCAMP3 SCD SCGB2A1 SCNN1A SDC1 SDC2 SDHA SEC14L1 SEC16A SELE SELENBP1 SELL SELP SELPLG SERINC3 SERPINA1 SERPINA12 SERPINA3 SERPINA7 SERPINB1 SERPINB2 SERPINE1 SERPINF1 SERPINF2 SERPING1 SERPINH1 SET SF3B3 SFN SGK1 SGMS1 SH2B1 SH2B3 SH2D1A SH2D1B SH3BP2 SHBG SHC1 SHMT1 SIGIRR SIGLEC1 SIGLEC5 SIPA1 SIRT1 SKIL SKP1 SLAMF1 SLAMF6 SLAMF7 SLAMF8 SLC10A4 SLC11A1 SLC11A2 SLC15A2 SLC15A4 SLC22A4 SLC22A5 SLC25A31 SLC25A5 SLC25A6 SLC27A1 SLC27A2 SLC27A4 SLC27A5 SLC27A6 SLC2A3 SLC2A4 SLC2A4RG SLC30A7 SLC33A1 SLC3A2 SLC44A2 SLC45A1 SLC7A5 SLC9A8 SMAD1 SMAD2 SMAD3 SMAD4 SMAD5 SMAD7 SMARCA4 SMARCD3 SMG7 SMIM20 SMURF1 SNAP23 SNAP25 SNAPC4 SNCA SNCG SNRNP70 SNRPD2 SNRPE SNRPF SNX32 SOCS1 SOCS2 SOCS3 SOCS4 SOCS5 SOD1 SORBS1 SOX4 SOX5 SOX8 SP1 SP100 SP110 SP140 SP3 SPAG4 SPAG5 SPATS2L SPEN SPHK2 SPI1 SPIB SPINK1 SPP1 SPPL2B SPRED2 SPRY4 SPTAN1 SQSTM1 SRC SREBF1 SRF ST14 ST3GAL5 ST6GALNAC1 STAM STAT1 STAT2 STAT3 STAT4 STAT5A STAT5B STAT6 STAU1 STING1 STK11 STK11IP STK26 STMN3 STRADB STRAP STUB1 STX4 STXBP1 STXBP2 SUCNR1 SURF1 SYK SYN1 SYN2 SYNGR1 SYNJ2 TAB1 TAB2 TAB3 TACC3 TAF1A TAF5L TAGAP TAL1 TANK TAP1 TAP2 TAPBP TASL TATDN1 TAX1BP1 TBC1D10B TBK1 TBKBP1 TBP TBX21 TCEA1 TCF4 TCF7 TCF7L2 TCIRG1 TCL1A TCN1 TEC TEK TELO2 TET2 TF TFDP1 TFRC TG TGFA TGFB1 TGFB2 TGFB3 TGFBI TGFBR1 TGFBR2 TGFBR3 TGS1 THADA THAP7 THBD THBS1 THEMIS THRB TICAM1 TIGIT TIMMDC1 TIMP1 TIMP2 TIMP3 TIPE1 TIRAP TLE3 TLE5 TLR1 TLR10 TLR2 TLR3 TLR4 TLR5 TLR6 TLR7 TLR8 TLR9 TMBIM1 TMEM176A TMEM50B TMT1A TNC TNF TNFAIP2 TNFAIP3 TNFAIP6 TNFAIP8 TNFRSF10A TNFRSF10B TNFRSF10C TNFRSF10D TNFRSF11A TNFRSF11B TNFRSF12A TNFRSF13B TNFRSF13C TNFRSF14 TNFRSF17 TNFRSF18 TNFRSF1A TNFRSF1B TNFRSF21 TNFRSF25 TNFRSF4 TNFRSF6B TNFRSF8 TNFRSF9 TNFSF10 TNFSF11 TNFSF12 TNFSF13 TNFSF13B TNFSF14 TNFSF15 TNFSF18 TNFSF4 TNFSF8 TNFSF9 TNIP1 TNNI2 TNP2 TNPO3 TNS1 TOB1 TOLLIP TOP1 TP53 TP53INP2 TPD52 TPO TRA2A TRADD TRAF1 TRAF2 TRAF3 TRAF3IP2 TRAF4 TRAF5 TRAF6 TRAT1 TREM1 TREX1 TRIB1 TRIB3 TRIM14 TRIM21 TRIM22 TRIM25 TRIM26 TRIM35 TRIM63 TRIM68 TRIM8 TRIP6 TRPT1 TSC2 TSC22D3 TSFM TSG101 TSHB TSHR TSLIG3B TSPAN14 TSPAN33 TTN TTYH3 TUBB TUBB4A TUBD1 TXK TXN TXNDC11 TXNDC5 TXNDC9 TXNIP TYK2 TYROBP UBA52 UBA7 UBASH3A UBB UBE2D1 UBE2E3 UBE2L3 UBE2L6 UBE2S UBQLN4 UCN UCN2 UCP1 UFD1 UNC93B1 UQCC1 USF1 USP18 USP21 USP4 UTP14A UTP14C VAMP2 VAMP3 VAPA VAV1 VCAM1 VCL VDR VEGFA VILL VMP1 VNN2 VOPP1 VSIR VTCN1 VWF WARS1 WDFY4 WDR33 WNK1 WNT10B WWOX XAF1 XBP1 XCL1 XIAP XRCC6 YDJC YTHDC1 YWHAB YWHAE YWHAH YWHAZ YY1 ZAP70 ZBP1 ZBTB16 ZBTB38 ZBTB46 ZC2HC1A ZDHHC2 ZDHHC20 ZEB1 ZEB2 ZFP36L1 ZFP90 ZGPAT ZMIZ1 ZNF385A ZNF532 ZNF683 ZNF831
